Gene lists read by software from the paper's tables and supplementary files (Rummagene). Names were converted to human gene symbols, whatever the organism studied; row order is not kept.

Genes (73): OXSM PIK3C3 MT-ND1 GPI CTH SHMT2 HPRT1 PNPO PAPSS2 NUDT9 PANK1 CYP1A1 GCH1 FDFT1 RFK XYLT1 GLYCTK PIGA MGAM CYP11A1 B3GNT5 GLS2 AGPS GALM POMT1 GALNTL6 HAL GOT1 CDO1 GLUD2 UGDH CAD B4GALNT1 LIPT2 BCO1 GATM OGT PCYT2 KYAT3 ALG13 CS BCAT2 ALAS1 NFS1 AASS HYAL2 MPI TDO2 SRD5A3 ACAT2 OTC SDS ASPDH FUT8 PLA2G10 CYP1A2 CHIA CYP2D6 GADL1 SPTLC1 HK3 ACSS1 PAH DHFR A3GALT2 NEU1 GPD1L GUSB ACACA CYP46A1 ACAA2 TAT GGT7
Column: medi-104-e46616-s001.xlsx-Table_S1_i-Unnamed_1

Genes (72): ALG14 HLCS G6PD SHMT1 DHFR2 EOGT B4GALT1 GGT6 HYAL1 DDC IMPDH1 ALDH2 PMM2 COQ2 BCAT1 CYP17A1 B3GALT4 PLPP1 KL GAMT CHIT1 MGAM2 ADH1A PDXK POMT2 DOLK SELENOI CYP39A1 UROC1 PLA2G2D ACACB CYP2C9 KYAT3 ADPRM SQLE SDSL HADHB PIGC PAPSS1 ACP5 HK1 B3GALT1 GOT1L1 GALNT5 MTM1 KYAT1 GAD1 NEU3 IDO1 ALAS2 LIAS ACSS2 GALK1 ACAT1 ASS1 CSAD NTPCR PANK3 XYLT2 ALDH7A1 SPTLC2 B3GALNT1 MT-ND2 DHODH ALPL GLS QPRT GPD1 ACLY GLUD1 UGT2A1 NAT2
Column: medi-104-e46616-s001.xlsx-Table_S1_i-Unnamed_2

Genes (76): PLA2G2E GLUL ACSF3 IMPDH2 B3GALT2 LIPT1 SPTLC3 ALG1 PGLS CKM MTHFD1L BCAT2 POFUT1 HMGCS1 GOT2 HADH KYAT1 HEXA HK2 UGT2A3 POMGNT1 LSS DPAGT1 IDO2 NAPRT PIGH ALPI SPAM1 B4GALT2 COQ6 ACP1 ST3GAL2 GBGT1 ACO2 ASL MT-ND3 EARS2 GGT1 B4GALT7 GALT BTD HSD3B7 CYP2D7 MTR PMM1 CYP3A4 GAA IL4I1 PANK2 GALNT17 PDXP BPNT1 PDHA2 AGXT GAD2 CEPT1 GAD1 ADH1B NEU4 ALDH3A2 AOC3 ACSS3 MTMR1 ALPL MDH1 UMPS DGLUCY UGT2A1 ACAA1 NAT1 AMDHD1 AADAT GPD2 STS NUDT5 PLPP3
Column: medi-104-e46616-s001.xlsx-Table_S1_i-Unnamed_3

Genes (75): CPS1 A4GALT GGT5 MTMR2 MDH2 NEU2 GRHPR CYP51A1 TAT HEXB IL4I1 GMPS CBS SULT2B1 AOC2 AFMID BPNT2 ST3GAL1 COQ3 MT-ND4 PDHA1 ARG2 CH25H H6PD CYP1B1 ALG2 ACO1 BCAT1 GALNT11 GANC CYP2D6 ACAA2 PLA2G3 B3GALT5 ACSM1 CYP2A6 GMPPB PCYT1B HADHA PPCS CTH CKMT1A B3GALT6 PNP B4GALT3 PHOSPHO2 HMGCS2 GAD2 ADH1C PGM1 PLPP2 ALPP ALDH1B1 BCKDHA MTHFD1 DDO ACP2 FTCD GPAM GALE EPRS1 PIGP CMPK1 UGT2B17 HYAL4 UGT2A3 GADL1 HKDC1 KDSR POFUT2 B4GALT1 ALPI MCAT DHTKD1 ALG5
Column: medi-104-e46616-s001.xlsx-Table_S1_i-Unnamed_4

Genes (74): NAGK MT-ND4L AOX1 GCK GLYCTK PGM2 TM7SF2 GALNT12 PGD CYP7B1 ALG13 ALPG B4GALT2 GMPPA UGP2 DLST B3GAT3 HDC GLB1 IDH1 SCLY PIGQ TPMT SELENOI GPAT2 GSTA5 HADHB DDO CBS PLA2G2F CYP2C9 MFNG CMPK2 ECHS1 SI ARG1 UGT2B17 MAOB SUOX CYP2A7 MTHFD2 FLAD1 CS NMRK1 COQ5 CSAD CNDP1 ST8SIA5 FASN GLA CA13 ALAD MTMR3 PDHB BCKDHB GGCT ADH7 B3GNT2 IL4I1 CKMT2 HMGCR EHHADH SRR UGT2B11 KMO ALDH7A1 CERS1 ALG11 ALPP FUT1 PPCDC HYAL3 PCYT1A CYP21A2
Column: medi-104-e46616-s001.xlsx-Table_S1_i-Unnamed_5

Genes (73): HEXA MTHFD2L CYP7A1 ALDH9A1 CARNS1 TXNRD1 NOS1 FUT2 PGM1 CYP3A4 MT-ND5 CKB PLA2G12A MECR DLAT NMRK2 UGT2B28 MTMR4 ADO PGAM1 KYNU NME6 GMDS AMDHD2 DBT ASRGL1 ALG3 GSTA2 HMBS COQ7 XDH ALPG RPE GALNT13 ENPP1 GPAT4 ACO2 UGP2 MVK DAO LBR GUSB CHPT1 AOC1 BHMT HSD3B1 CHAC1 ALG14 CA1 PAH UGT2B11 OXSM B4GALT3 LFNG HADH CHST6 MAOA PIGY ST3GAL5 DHFR ADH4 B3GALT5 CERS2 SQOR HPD GPI EXTL2 CSGALNACT1 ECHS1 PRPS1L1 IDH2 PSAT1 DLD
Column: medi-104-e46616-s001.xlsx-Table_S1_i-Unnamed_6

Genes (69): GPAT3 TXNRD3 HGD ACP1 CEPT1 ALG9 GGT7 FUT3 CNDP2 RPEL1 ENPP1 ACO1 ENPP3 ST3GAL3 CA6 CYP27A1 PGAM2 ACADS PRPS2 IDS DPM1 PFKM DLD PMVK PGM2 MT-ND6 NOS2 RFNG BHMT2 CHAC2 NQO1 CKMT1B GFUS ETHE1 ITPA CSGALNACT2 ALDH2 UROS GALNT14 B4GALT4 ST8SIA1 PPT1 UGT1A6 PLA2G12B DHFR2 HEXA ASNS ALDH3B1 HAAO HSD3B2 CBR4 NT5C2 AKR1B1 GCDH IDH3B EXTL3 SHMT2 CERS4 FMO1 HADHA HEXB MSMO1 ADH5 GNPDA1 GSTA4 NME7 UGT2B28 MTMR8 DPM2
Column: medi-104-e46616-s001.xlsx-Table_S1_i-Unnamed_7

Genes (71): GGCX SHMT1 B3GAT1 MVD CERS3 CHSY3 NT5C1A CYP8B1 EXTL1 HADHA PFKP HEXD MTR PLA2G1B ALDH3B2 MPST SRD5A1 HSD17B8 ADH6 PGAM4 ACMSD TXNRD2 GGT6 ABAT BLVRB MTMR6 GNPDA2 NME2 IDH3G CES1 SLC33A1 NIT2 AZIN2 EHHADH AKR1B10 ST3GAL3 PIGL B3GNT7 UGT1A6 DPM2 UROD GSTO2 TKT TPK1 B4GALT1 GSTZ1 UGT1A4 HEXB NSDHL ACADS FPGS ALG12 FMO2 PEDS1 GALNT16 NOS3 COASY AGPAT1 OPLAH ACSM1 CA7 ACAT2 NDUFS1 ENPP3 HK3 PRPS1 PPT2 ALDH3A2 ADH1A IDUA FPGT
Column: medi-104-e46616-s001.xlsx-Table_S1_i-Unnamed_8

Genes (71): GGT1 AKR1A1 GLS2 ALDH8A1 AK7 NME4 NAGA HK1 B4GALT2 GBA3 INMT GART VKORC1 FCSK ST6GALNAC3 PEDS1-UBE2V1 UGT1A4 MTMR7 EHHADH AGPAT2 TST IDH3A GCLC BPGM AGMAT PIGW TKTL2 EXT1 ACSM2A NDUFS2 HTD2 GALNT15 STT3A CERS6 GPT2 SRD5A2 NT5C1B CHST1 SMOX CA12 UGT1A1 B3GAT2 ACADM PPAT CES2 HSD17B7 CPOX ALDH3A1 MAN2C1 GSTM4 PLA2G5 AASDHPPT ARSB MAT2B ACOX3 IDI1 ST3GAL4 HK3 PFKL GGH ECHS1 AKR1D1 DPM3 CHSY1 FAH ADH1B FMO5 DHRS3 ELOVL1 ALDH1B1 ACAT1
Column: medi-104-e46616-s001.xlsx-Table_S1_i-Unnamed_9

Genes (71): ELOVL2 AK4 TKFC GLS GCLM GPT MCEE ACOX3 IVD SELENBP1 EXT2 ST6GALNAC4 GPLD1 HK2 GART ALG1 OGDHL PAPSS2 EBP TYR ABO DHTKD1 UGT1A1 MTMR14 NDUFS3 PLA2G10 AGPAT3 AKR1C4 GGT5 SRD5A3 FMO3 GOT1 GALNT18 ENOSF1 B4GALT3 VNN1 DHRS4 ADH1C PTS CA5B UGT2A1 NME1 ATIC ODC1 MAT1A FBP1 PHGDH HPSE AOC3 ECHS1 PLA2G2A TKTL1 ALDH7A1 CHPF MECR IDI2 UGT1A3 ACOX1 NT5C ST3GAL3 CERS5 GSTT2 VKORC1L1 PPOX MAN2B1 HK1 GYS2 FUT1 STT3B ACSM4 CHST10
Column: medi-104-e46616-s001.xlsx-Table_S1_i-Unnamed_10

Genes (70): NDST1 TH NDUFS4 UGT2B10 ACOX1 AK5 MAN2B2 HK3 RPN1 ACADSB PAPSS1 FUT2 GYS1 VNN2 CHST2 GK2 ASAH1 GOT1L1 NT5M DHCR24 ST6GAL1 HKDC1 ALG2 ST6GALNAC5 SLC27A5 PFAS CHPF2 HPSE2 HADHA DHRS4L2 PLA2G2D ELOVL3 MAT2A HK2 GLUL B4GALT1 FUT9 AGPAT4 ACSM5 GSS UGT1A3 NME3 AOC2 PSAT1 HPD SPR PI4KA TALDO1 ALDH9A1 BAAT OLAH FMO4 FBP2 FTCD ADH7 FDPS UGT2A3 OGDH DLST PIGM AKR1C2 SRM GSTT1 HADH PCCA FECH PLA2G2C CA14 AGXT GALNTL5
Column: medi-104-e46616-s001.xlsx-Table_S1_i-Unnamed_11

Genes (68): AMACR DLD ALG11 AK2 AMD1 CHST4 CYP2C19 PSPH LAP3 GCK ST6GAL2 ACAT2 PAICS PIGX ACSL6 PLA2G2E ELOVL4 MANBA PI4KB UGT2B10 DCT GYG1 RPN2 NDUFS5 SMS DLST EHHADH BCAT2 UGT2B17 ALDH2 COX10 NDST2 ADH4 ST6GALNAC6 PLA2G4E ST3GAL1 CA9 ACAD8 NME1-NME2 DHRS9 AKR1C3 GK B4GALT2 UGT1A9 AKR1B1 AGXT2 GALNT10 HKDC1 ACADS HK1 GLUD2 DSE GSTM3 NT5C1B-RDH14 SEPHS2 ASPA FUT4 SGSH ALDOC ASAH2 MTFMT SC5D AGPAT5 GOT2 ACSM3 RPIA GGPS1 PCCB
Column: medi-104-e46616-s001.xlsx-Table_S1_i-Unnamed_12

Genes (68): CYP11B1 ALG3 AK9 PIGV ELOVL5 CHST11 AK1 ADH6 CA3 PLA2G4A GFPT2 GLB1 TAT G6PC1 MMUT ST3GAL3 ADSL DLD ECHS1 PDSS1 GCAT COX15 ACOX2 SRM PLA2G3 NDUFS6 ACADM ACER2 BCAT1 DAD1 HNMT GLUD1 ASS1 HGSNAT PI4K2A GYG2 UGT2B7 GCDH ST3GAL2 ENGASE AMT AKR1B10 MGST1 ACSL4 ALDOA UGT2B11 MGAT5B SEPHS1 LCLAT1 ACSM2B AMD1 HADHA DHCR7 ANPEP ALDH3A2 UGT1A9 NT5DC4 B4GALT3 GPAM GALNT2 CYP2B6 TYRP1 ST3GAL1 DERA RDH8 HK2 ACAT1 NDST3
Column: medi-104-e46616-s001.xlsx-Table_S1_i-Unnamed_13

Genes (68): CA5A G6PC2 HYKK MBOAT1 ALDH1B1 NDUFS7 ADH5 PLA2G2F ST3GAL2 PDSS2 HSD17B4 ALDOB GBE1 RDH10 UGT1A10 LIPA HADHA ENTPD3 DPYD ALAS1 ATIC HAO2 HIBCH MTR MMAB EHHADH CYP3A5 MGST3 SMS ACSM6 CHST12 FUCA1 GPAT2 CPS1 UGT2B7 CYP11B2 HEXA JMJD7-PLA2G4B AK8 NDST4 B3GLCT TUSC3 PSTK ACER1 ACSL1 POMGNT2 MAOB ASL RBKS PIGN NT5E ST8SIA1 HKDC1 NAGLU GFPT1 CBR1 UGT2B28 B4GALT4 ACADL DDC IL4I1 ALG9 PI4K2B ELOVL6 GSTA5 GALNT3 AOC1 SUCLG1
Column: medi-104-e46616-s001.xlsx-Table_S1_i-Unnamed_14

Genes (66): ALDH7A1 GPAT4 GSTA2 MAOA ELOVL7 DBH DPYS ACADSB GOT1 PGM1 THTPA TYMS GSTA5 GALNS AKR1A1 AKR1D1 PLA2G12A HEXB AKR1C3 DDOST UGT1A10 EHHADH SEPSECS ACER3 CEL L2HGDH GLCE ECHS1 ACACA FUT9 GSTM1 ALAS2 FUCA2 SACM1L ADSS1 SMOX RDH11 PHYKPL CHST13 GNPNAT1 SUCLG2 ALG12 NDUFS8 HPD DHDDS POGLUT1 NMNAT3 ENTPD8 PLA2G4B MBOAT2 B3GALNT2 UGT1A6 CA8 ACSL5 G6PC3 APRT PFKM GALNT1 HAO1 SCP2 HMOX1 MTAP PIGB UGT1A8 TPI1 PYGL
Column: medi-104-e46616-s001.xlsx-Table_S1_i-Unnamed_15

Genes (64): PGM3 DEGS1 HSD17B12 PLA2G12B MARS1 MAN1B1 GPAT3 HS2ST1 ENTPD1 CAT GAPDH GALNT6 LACC1 PGM2 UGT1A4 ACACB PIPOX FUT4 ACSL3 PFKP CA2 NT5C2 ECHS1 UGT1A5 UGT1A8 GNPAT GSTA4 SOAT2 SUCLA2 PKM PIGO TRNP1 MIF AGA ACADVL POMK GOT1L1 QDPR CHST3 NMNAT1 NUS1 PNMT GAD1 RDH12 HMOX2 MAOB GLB1 HADH ADSS2 GSTA2 AKR1C4 INPP5F GXYLT1 GSTM5 PLA2G4C PYGM NDUFV1 ACOT8 ALDH2 ALDH1L1 ALDH9A1 UPB1 ALG6 ALDH3B1
Column: medi-104-e46616-s001.xlsx-Table_S1_i-Unnamed_16

Genes (63): GXYLT2 NT5C1A GBA1 MARS2 COMT GOT2 PCBD2 PRPS1L1 GSTO2 PKLR ALDH3B1 HSD11B1 MRI1 HS6ST1 CA4 ALDH1L2 GADL1 PYGB ADPRM ACSBG1 CAMKMT PLA2G1B ADSL MLYCD GSTA4 PIGF GCDH MAN1A2 UGT1A1 NDUFV2 GAD2 SDHA HADH PFKL SOAT1 NMNAT2 GNS AGPAT1 UGT2B15 CRPPA UGT1A5 HACD2 ALDH3B2 GALNT4 LCT DEGS2 PLA2G4D GRHPR FNTA MGST2 ALDH3A2 BAAT MAOA HSD17B10 FUT5 ALG8 PIP5K1C BLVRA GAPDHS CANT1 CHST7 RDH13 GALK2
Column: medi-104-e46616-s001.xlsx-Table_S1_i-Unnamed_17

Genes (59): PLPP1 MAN1C1 LRTOMT KMT2A ACSL6 MTHFR ALDH3B2 GPT2 NDUFV3 UGT1A7 PGP HACD1 SDHB GSTA1 ALDH3A1 ACSBG2 PIP5K1A FUT6 GSTO2 APIP PGK2 ACACA HSD11B1L ENPP1 XXYLT1 AGPAT2 FKTN ALG10 PLA2G4F GBA2 ACAA1 FNTB GSTM4 GALNT9 PRPS2 ALDH1B1 BLVRB HEXA UGT2B15 FBP1 ENTPD4 LALBA UAP1 PCBD1 ABAT AGL UGT1A3 CHST15 PLA2G5 RDH16 CSAD PIGG NT5C1B ASPNAT AOC3 SGMS1 ACAT2 HS6ST2 CYP2R1
Column: medi-104-e46616-s001.xlsx-Table_S1_i-Unnamed_18

Genes (58): AGPAT3 RIMKLB ACACB GSTM4 ACAT1 HS6ST3 GPT HSD11B2 ENTPD5 UAP1L1 AOC2 RCE1 MTHFS UST PLA2G6 SDHC UGT2B10 ALDH3A1 ENPP3 PAH AGXT PLPP3 KMT2D UGT2A1 SDR16C5 CYP27B1 PCCA NDUFA1 FKRP PGK1 MAN1A1 GSTM2 ALG10B GSTT2 ACSL4 HEXB UGT2B4 ACAA2 PLA2G2A B4GALT1 FBP2 PRPS1 CARNS1 SGMS2 GPAA1 ALDH5A1 ALDH2 FUT7 AMY1C ALDH7A1 NT5C COLGALT1 UGT1A7 GALNT7 ENOPH1 HACD4 MAOB PIP5K1B
Column: medi-104-e46616-s001.xlsx-Table_S1_i-Unnamed_19

Genes (57): NAGS MAOA GSTT1 HACD3 MGAT1 B4GALT2 GLUL KMT2C CHST14 UGT2B4 PCCB ALDH3A2 NUDT12 STT3A RXYLT1 PLPP2 RIMKLA ALDH9A1 RGN UGT1A9 GLDC HS3ST1 ACSL1 COLGALT2 PIGK ST3GAL6 GNE NDUFA2 ACYP2 UGT2A3 PIP5KL1 CYP24A1 SMPD1 AKR1C1 HSD17B6 ZMPSTE24 PGAM1 ENTPD6 ADI1 AMY2A PLB1 ST20-MTHFS TH CARNMT1 SDHD NT5M HADHB AGPAT4 GALNT8 GSTA3 GSTT2 HMGCS1 KYAT3 UGT2A2 PFKFB1 DPYD PLA2G2C
Column: medi-104-e46616-s001.xlsx-Table_S1_i-Unnamed_20

Genes (54): ICMT PFKFB2 FH SMPD2 GUSB ENPP1 SHMT2 RENBP UGT2B17 UGT2B7 CNDP1 CNDP2 AMY1A NDUFA3 PGAM2 GLA PLA2G4E TAT MAN2A1 GSTO1 KMT2B ALDH1B1 TECR NT5C1B-RDH14 ECHDC1 HS3ST2 DPYS AOC3 CYP7B1 NADSYN1 PIGS LPIN1 GSTM3 ACSL5 AMT ACY1 STT3B B4GAT1 UGT2A2 PCCA GSTT1 PLOD3 OCRL FOLH1 POC1B-GALNT4 KYAT1 IDNK AGPAT5 HMGCS2 LRAT TPH2 PLAAT3 ST8SIA1 ACYP1
Column: medi-104-e46616-s001.xlsx-Table_S1_i-Unnamed_21

Genes (55): PCYOX1 UGT2B11 RPN1 IL4I1 LARGE1 SHMT1 MCEE PIGT TPH1 CNDP2 ACOT4 ALOX15 CNDP1 HMGCL AMY2B UPB1 LPIN3 NANS PFKFB3 SMPD3 ABHD14A-ACY1 ACSL3 PLA2G4A PCCB GSTT2B AADAT DGAT1 NAMPT C1GALT1 MGST1 POMT1 KMT2E DLD FADS2 ENPP3 GLYCTK PGAM4 LCLAT1 COXFA4 MAN2A2 A4GALT KL INPP5B HS3ST3B1 SULT1E1 AKR1B1 ALDH2 PTGS1 ASPA NT5DC4 UGT1A10 MDH1 UGDH AOC2 GSTM3
Column: medi-104-e46616-s001.xlsx-Table_S1_i-Unnamed_22

Genes (53): ASMTL RPN2 MGST1 UGT1A8 ALDH3B1 MOCS1 UGT2B28 ALDOC PIGU GCSH ENO3 PTGS2 ACOX3 EARS2 MIOX HSD17B1 MBOAT1 LARGE2 C1GALT1C1 AKR1B10 NT5E UGP2 HMGCLL1 HS3ST3A1 ACSBG1 MCEE MGAT2 INPP5E B3GALNT1 MMUT TPH2 PFKFB4 ACOT2 POMT2 LPIN2 CARNS1 COXFA4L2 CYP1A2 HIBCH AWAT2 SMPD4 GAD1 ALDH3A2 NANP AMY1B MGST3 SETD1B JMJD7-PLA2G4B GLDC DNMT1 CD38 MDH2 GSTP1
Column: medi-104-e46616-s001.xlsx-Table_S1_i-Unnamed_23

Genes (51): NDUFA5 PNPLA4 B3GNT2 PC DAD1 EPRS1 UGT1A6 CYP2C8 UGT1A5 C1GALT1C1L HSD17B2 MBOAT2 PGAP1 ACSBG2 PNP NPL AMT GALNTL6 HADHA SYNJ1 DAO GSTM1 TREH NUDT2 PTGES AKR1A1 OXCT1 SAT2 ACOT1 PLA2G4B PLPP5 ENO2 MMUT ALDH1B1 ALDH3B2 TPH1 GSTK1 SETD1A MOCS2 TIGAR DNMT3A SUCLG1 PFKM MGST3 ALDOA ACOX1 ENPP7 BST1 HEXA HS3ST5 GAD2
Column: medi-104-e46616-s001.xlsx-Table_S1_i-Unnamed_24

Genes (51): GSTM5 ABAT AGXT2 RGN SETD7 HEXB TUSC3 NDUFA6 DNMT3B HIBCH SYNJ2 UGT1A4 ENO1 SIRT1 OXCT2 PGM1 GSTM1 HPGDS GALNT5 LACC1 DLD PLA2G4C PLPP4 SUCLG2 MPPE1 ALDH3A1 PFKP GPHN UGT2B15 CYP2C9 CMAS KHK GCNT1 ACAA1 CRYL1 CTPS1 CERK B3GNT3 QRSL1 PLPP1 ALDH7A1 EHHADH CPT1A ALDOB ACOT7 PTGES2 SAT1 DDC RPE65 HSD17B6 PCK1
Column: medi-104-e46616-s001.xlsx-Table_S1_i-Unnamed_25

Genes (49): DGKZ CYP2C19 PLA2G4D ALDH9A1 THEM4 PGM2 ALDH2 CPT1B PTGES3 HPRT1 GCSH UGT1A1 UGT1A7 PCK2 PLPP1 FBP1 ECHS1 SIRT2 ADH1A GSTM5 EPHX1 ALDH5A1 RPE AACS CTPS2 SUCLA2 PLPP3 SORD GATM MGST2 MOCOS PFKL NDUFA7 AHCYL2 RDH5 B3GNT4 MAOB HIBADH CYB5R1 GALNT17 PRDM9 PIK3CA ENO4 GATB HSD17B7 DDOST FUT8 PIGZ GCNT3
Column: medi-104-e46616-s001.xlsx-Table_S1_i-Unnamed_26

Genes (46): PDHA2 CYP2J2 BDH1 CPT1C UGT1A3 UCK1 NDUFA8 DGKD CBR1 PLPP3 GAMT FBP2 DOLPP1 ACOT12 ADH1B GLUD2 ALDH6A1 GALNT11 HK3 PLA2G4F IMPDH1 AKR1B1 GATC GSTA1 RPEL1 THEM5 GCNT4 MAOA PLPP2 ACADS SIRT3 PIK3CD CYB5R3 ALDH3A2 UGT2B4 PRDM7 HSD17B8 MGST2 HYI PKM CYP2B6 AHCYL1 GCNT2 AOX1 HEXD MGAM
Column: medi-104-e46616-s001.xlsx-Table_S1_i-Unnamed_27

Genes (44): CYP2E1 SIRT4 PIK3CB GLUD1 GSTM2 UCK2 ADH1C GSTA1 PLA2G6 ACOX3 PKLR PFKM UGT2B10 PLPP2 AHCY NOS1 CPT2 IMPDH2 ASH1L HSD17B12 AKR1B10 HK1 MGAT4C UGT2A2 MGAM2 ALDH1B1 ST3GAL1 DGKI ALDH2 ALDH1A2 MOGS CYB5R2 PDHA1 GALNT12 QARS1 GLYCTK LPIN1 BDH2 XYLB NDUFA9 CHDH LDHAL6A CBR3 SULT2A1
Column: medi-104-e46616-s001.xlsx-Table_S1_i-Unnamed_28

Genes (42): HOGA1 GSTM2 AKR1B1 ALDH1A1 SGPP1 NOS2 ADH7 ACOX1 ECI1 LDHAL6B AARS2 GUSB GAA ALDOC CYP1A2 ALDH7A1 GANAB PDHA2 LPIN3 SIRT5 PDHB PRXL2B PIK3CG ALDH3A2 DHRS11 GALNT13 MGAT4A SMYD2 DGKA UGT1A9 PLB1 BCAT2 HK2 CYP3A4 NDUFA10 PFKP GSTA3 NME6 ALDH4A1 UCKL1 ST3GAL2 CYB5R5
Column: medi-104-e46616-s001.xlsx-Table_S1_i-Unnamed_29

Genes (42): PTEN PLAAT3 ST6GALNAC1 PDHA1 DLAT CYP1A1 BCAT1 NOS3 GALNT14 ECI2 SGPP2 UGT2B7 TBXAS1 NDUFAB1 LDHA SIRT6 AFMID HKDC1 MGAT4B CYP2A6 LPIN2 DGKE PFKL GLUL ALDH9A1 GSTA3 ALDH1B1 ADH4 MLYCD NME7 GANC AARS1 MAN1B1 CYP3A4 GSTO1 ALDOA NT5C2 SMYD3 ALDH1A3 BHMT AKR1B10 CYB5R4
Column: medi-104-e46616-s001.xlsx-Table_S1_i-Unnamed_30

Genes (38): CYP2A7 NDUFA11 ALDOB DMGDH CDA SMYD1 LPCAT4 LDHB DCXR SPHK1 CYP2U1 NT5C1A ADH5 MAN1A2 GALNT16 CYP1A2 PLPP5 ST6GALNAC2 PDHB SIRT7 SI INPP5D UXS1 MGAT4D ARG2 GSTT2B DGKB AGXT2 ALDH6A1 CAD PTGDS NME2 DARS1 ALDH7A1 GCK CYP26A1 GSTO1 UGT1A10
Column: medi-104-e46616-s001.xlsx-Table_S1_i-Unnamed_31

Genes (36): HPGDS GSTP1 NDUFA12 CYP26B1 NME4 DLAT SUV39H1 TPI1 PIPOX NT5C1B B4GALT1 ALDH9A1 CYP2E1 SORD ADH6 TYMP ENPP6 ST6GALNAC3 ADH1A GALNT15 NADK ARG1 GCLC LDHC SPHK2 MAN1C1 UGT1A8 DGKH PLPP4 GCK GLS2 CYP3A5 G6PC1 DARS2 GSTT2B INPPL1
Column: medi-104-e46616-s001.xlsx-Table_S1_i-Unnamed_32

Genes (36): ADH1B ST6GALNAC4 UGT1A5 SUV39H2 GSTP1 DPYD OAT ENPP2 MAN1A1 TKFC GALNT18 DGKZ AOX1 DHDH GCLM DLD PGM1 NADK2 PIK3C2G G6PC2 GSTK1 CYP26C1 B4GALT2 NARS2 SGPL1 DGKG CYP2F1 NME1 NT5C CYP3A7 TPO LDHD SARDH AKR1C3 NDUFA13 GLS
Column: medi-104-e46616-s001.xlsx-Table_S1_i-Unnamed_33

Genes (36): PTGIS ADH1C MGAT1 NDUFB1 NME3 DGKD PGM2 PYCR3 CYP3A7-CYP3A51P EHMT2 ASMT GLO1 NNT GSS GSTK1 NT5M NARS1 GDPD3 ACSF3 CYP2S1 HPGDS UGT2B15 AOX1 DGKQ LDHAL6A CRPPA CPS1 GALNTL5 B3GNT3 UGCG GNMT PIK3C2A B4GALT3 CYP1A1 G6PC3 DPYS
Column: medi-104-e46616-s001.xlsx-Table_S1_i-Unnamed_34

Genes (35): UPB1 B3GNT6 NDUFB2 CBS HPGDS GDPD1 CYP1A2 DGKI DGKK LDHAL6B ALOX5 LANCL1 PGM2L1 FAHD1 ABAT GALNT10 AKR1C1 NNMT GBA1 MAN2A1 NME1-NME2 AANAT UGP2 CYP2E1 NT5C1B-RDH14 PYCR2 GARS1 ST3GAL3 GFPT2 PIK3C2B UGT1A7 ADH7 CDO1 HAGH EHMT1
Column: medi-104-e46616-s001.xlsx-Table_S1_i-Unnamed_35

Genes (34): ADH1A UGDH PYCR1 DHDH CYP3A4 MIF SETDB1 B4GALT5 B4GALNT3 CYP1A1 TARS2 LDHA NDUFB3 GOT1 LTA4H INPP4A TMEM86B UGT2B4 NAT8 GFPT1 MAN2A2 CBS NT5DC4 AK9 GALNT2 CYP2A6 ADH4 AOX1 DGKA CHPT1 AGXT2 GPI GBA2 GRHPR
Column: medi-104-e46616-s001.xlsx-Table_S1_i-Unnamed_36

Genes (29): CYP1B1 INPP4B ME2 ENTPD3 MCCC1 B4GALNT4 SETDB2 ADH5 CYP2A7 CYP4F2 GOT1L1 B4GALT6 CTH CYP1A2 CEPT1 UGT2A2 GALK1 MGAT2 NDUFB4 CYP2A13 TARS1 ADH1B GALNT3 PRODH PLD1 DGKE PPAT NT5E LDHB
Column: medi-104-e46616-s001.xlsx-Table_S1_i-Unnamed_37

Genes (28): ENTPD8 PRDM2 GLB1 UPP2 LDHC GALNT1 MCCC2 PLD1 CYP4F3 FUT8 GUSB NDUFB5 ADH1C CHST8 CYP2D6 GALT DGKB ME3 GOT2 PIKFYVE GSR ADH6 CYP19A1 SDS PLD2 CYP1B1 CYP2B6 TARS3
Column: medi-104-e46616-s001.xlsx-Table_S1_i-Unnamed_38

Genes (28): ME1 GALNT6 ADH1A DGKH UPP1 ALDH4A1 PLD3 ADH7 CHST9 UGT8 PLD2 EZH1 NDUFB6 INMT GALE SDSL IDH1 LTC4S ENTPD1 CYP7A1 FIG4 ALDH2 SARS2 CYP2C8 AUH HCCS B4GALT1 MPST
Column: medi-104-e46616-s001.xlsx-Table_S1_i-Unnamed_39

Genes (29): CANT1 DGKG IDH2 IL4I1 ADH4 UGT2A1 ADH1B ALDH3A2 EZH2 GPI PLD3 DPYD PLD4 SARS1 CYP2D7 UCK1 GALC CYP2C9 B4GALT2 HMGCL PC NDUFB7 SRR ALDH18A1 GALNT4 PIP4K2C TST CP GGT1
Column: medi-104-e46616-s001.xlsx-Table_S1_i-Unnamed_40

Genes (28): UGT8 ADH5 MDH1 HMGCLL1 PIP4K2A LDHAL6A PSTK MPI ALDH1B1 GAL3ST1 UCK2 PGD AOC1 LAP3 PLD4 ENTPD4 GGT5 GALNT9 B4GALT3 DPYS HEPH SETMAR CYP2C18 NDUFB8 ADH1C UGT2A3 CYP2D6 DGKQ
Column: medi-104-e46616-s001.xlsx-Table_S1_i-Unnamed_41

Genes (28): HEPHL1 CAT G6PD ENTPD5 NDUFB9 GALNT7 UGT2B17 GAL3ST1 NSD1 ADH6 PMM2 PIP4K2B ADH7 DGKK CYP2S1 HSD11B1 ARSA SEPSECS P4HA2 ST6GAL1 LDHAL6B OXCT1 MDH2 UPB1 ALDH7A1 GPX6 UCKL1 LCAT
Column: medi-104-e46616-s001.xlsx-Table_S1_i-Unnamed_42

Genes (27): HSD11B1L LDHA ENTPD6 PLCB1 LPCAT2 CARS1 TK2 DGAT1 NSD2 UGT2B11 PMM1 OXCT2 FXN PLA2G10 NT5C3A GPX7 ST6GAL2 GALNT8 NDUFB10 P4HA3 NEU1 ALDH3B1 ADH4 CYP3A4 FH TXNDC12 ALDH9A1
Column: medi-104-e46616-s001.xlsx-Table_S1_i-Unnamed_43

Genes (25): ALDH3B2 ADH5 UGT2B28 GMPPB NT5C3B NEU3 LPCAT1 GPX2 AACS PCK1 PLCB2 DGAT2 PLA2G2D CARS2 MGAT3 NSD3 LDHB TK1 GPX4 CYP3A5 POC1B-GALNT4 CBR1 P4HA1 NDUFB11 NUDT16
Column: medi-104-e46616-s001.xlsx-Table_S1_i-Unnamed_44

Paper: PMC12727254 (part 1 of 2)
